Paper: PMC13770262
Gene lists read by software from the paper's tables and supplementary files (Rummagene). Names were converted to human gene symbols, whatever the organism studied; row order is not kept.

Column: CBF-44-e70343-s002.docx-0-Gene
Genes (9): RPE65, ACTB, VSX2, NANOG, TYR, B2M, RAX, GAPDH, PAX6
